Paper: PMC11063905 (part 6 of 15)
Gene lists read by software from the paper's tables and supplementary files (Rummagene). Names were converted to human gene symbols, whatever the organism studied; row order is not kept.

Column: mmc2.xlsx-Table_S3-Her2
Genes (1858): CACNA1B, PRAMEF4, OR2D3, NYX, TACC3, TPRX1, CEL, SSX3, IL3, TEX35, KRTAP4-6, MYT1L, TBC1D30, ASTL, CCR8, SLC18A3, TEX47, ERMN, SPATA3, SACK1C, KRTAP10-1, H3C15, SPANXN3, DCAF4L2, IFITM5, FTHL17, TBC1D21, RCOR2, TDRD1, HOXD12, SPINK13, KIF2B, CREB3L1, NPTX2, AQP12B, UMODL1, SLC26A9, POM121L12, SMIM36, TMCO5A, CHGA, TEX15, GALNT17, ACTRT1, HES7, DQX1, CSMD3, ENPP3, TMEM202, TLX1, R3HDML, TEX51, H4C5, SPDYC, KRTAP5-6, IL27, CCNB1, LRRC15, CLDN9, GRIN2C, ICOS, RIBC2, KRTAP4-3, IYD, ZFP42, RPRM, FGFBP3, DNAJC25-GNG10, KRTAP10-4, ERCC6L, SIX4, OR5B2, USH1C, OR8D4, GPR50, SHISA8, PCDHA5, ACOT6, OR56A5, LIPM, OR7G2, TRIM48, PNLIP, PRSS2, NEUROG2, SIX2, VIL1, MS4A18, CRISP3, MUC13, SALL3, HOXC13, FAM47B, SBSN, OR2M2, CLEC5A, KNCN, OR51G1, AKAP14, BPIFA1, PGC, NELL1, GTSE1, OR4C5, SLC17A8, LIN28B, ACY3, H2AC1, KISS1R, RPL10L, MOS, CDX4, TRIM60, FEZF1, APOH, CYP21A2, GDF2, ZSCAN10, OR1A2, FOXP3, B4GALNT2, SNTG1, TBC1D3E, KRT73, KIAA2012, PPP1R14D, FEV, CFAP65, SSX7, AMBP, CNTNAP2, AWAT2, MMD2, DCAF8L1, KIR2DL4, TRH, MUCL3, LACRT, NSG2, SSX1, KRTAP10-11, KRTAP11-1, MMP3, SLC6A4, E2F7, TEX101, CRISP2, OR14A16, RTL4, PAX7, AIPL1, KIR3DL1, PCSK1N, RFPL4B, CXCR5, GALP, LCE3E, ACOD1, PBK, H2AC19, GPM6A, ZSCAN4, PRAMEF2, ERVV-1, CFHR4, OR51Q1, CDC25A, GABBR2, SP6, VSTM2L, OR2T7, OR2A4, OR1F1, VN1R5, FAM216B, KISS1, MGAT5B, USH1G, CSHL1, RAX, OR8D1, NEU4, AMY1C, NME1-NME2, HES3, FABP7, MARCHF11, TGM3, CES5A, STXBP5L, CYSRT1, ABCC3, PRAMEF19, MAB21L4, RHOXF2, ALPI, MMP10, MBD3L4, CYP11B2, BNIP5, PRY2, RSPO2, MIOX, OR6K3, H2AC4, H2BW1, CNTN2, CAPS, MRGPRG, SLC17A2, PAFAH1B3, TBC1D3G, POTEM, SPATA31A3, TRIM71, EDDM3B, CRYBG2, C1QTNF8, OR10G3, BCAS1, WFDC6, SI, ADAD1, CRYM, TDRD12, POU4F2, A2ML1, CDC6, PVALB, FOXA2, SPDYE17, KIF15, TPX2, PRSS1, SULT1C2, RTL1, KCNK2, SPRR2D, GRM4, HTR1A, SLC8A2, VAX1, AURKB, MSMB, APCS, APOA5, CLVS2, EIF4E1B, CEACAM5, SCN1A, CFAP61, RRM2, VSIG1, TUBB3, MCHR2, NTSR1, HS3ST6, DYNAP, FAM9A, OR10D3, KRT39, PRR9, AMELX, MCHR1, OR1J1, TRPC5, GIP, TAF11L12, OR5T3, SATL1, GSX1, SLC29A3, SUSD2, GP2, OR9A4, KCNH1, CLIC3, SLC6A17, DNAAF6, POTEJ, ACAN, DAZL, DPEP1, UGT2A3, FIBCD1, PSG2, SPIB, CLCA2, F13B, H4C14, UGT2B10, OR13D1, FBXO47, SCGB1D1, PSG8, KRTAP10-3, AMY2A, ASIC2, KIF20A, SULT1B1, CAPN9, TGIF2LX, FSTL4, CCL7, GNGT1, SCT, OR2T10, GATA5, LDLRAD1, CNDP1, TEX28, PCLAF, ZNF716, SPANXD, GPR119, PRAMEF1, BMPR1B, TMEM40, PDILT, SAMD11, CLDN14, DMRTA2, GABRD, OR11G2, NXPH1, MND1, SERPINA7, UGT1A6, LGALS13, HS6ST3, COMP, MKI67, KIF4A, VRTN, CALHM3, CLEC19A, TMEM207, OR2J3, PLPP4, PRL, PLCXD2, CXCL8, KCNK12, CHAC1, KRTAP4-12, OLIG1, FAM135B, WDR87, POLQ, NETO1, VGF, C11orf86, KCNH6, NKAIN4, OR52E6, KCNJ1, MEPE, POU4F3, CTXND1, OLFM3, IVL, SMIM34, LHFPL5, EGLN3, KRT75, RBM20, KCNK1, CKMT1A, CPB2, DNAH3, GNG13, CPLX2, MAEL, C2orf80, TMEM82, EPO, SOWAHA, HPDL, LBX2, IL36RN, NLRP11, RXFP3, OR8K1, CDK1, CAPNS2, RHBDL1, ENTHD1, LY6L, OR4C11, CYP11B1, CBLIF, SPZ1, KCNJ10, NANOGNB, NGB, TROAP, CT45A3, MINAR2, H2BC11, H4C2, GH2, MAGEA8, RAB26, LCE2C, DDX53, LGALS9C, MS4A13, NBPF4, OR6C6, MAGEA3, SSU72L6, PAGE2, GNGT2, PAGE1, ZMAT4, GNAT1, ANLN, C2orf78, LHX5, DPPA2, DIO3, OBP2A, KRTAP9-1, SP5, ZIC3, H2AC13, ATOH1, MAGEB3, ST6GAL2, OR13C4, BTG4, ACSM6, GSC2, IGFL3, GABRA1, C8A, RAP2C, SPTSSB, DLX2, RXFP1, VCX3A, ZIC2, LBP, NXF2B, MYT1, SULT1E1, PTPRN2, OR11A1, H2AP, NUDT8, SRCIN1, KRTAP19-7, RNASE12, CALML5, ANKRD34B, SPAG11B, IFNA13, SKOR2, OR2B6, MARCHF4, NKX6-1, TMEM145, SPEM1, TRIM43B, GARIN1B, HPD, H2BC14, ESM1, COMMD3-BMI1, TLE7, PRAMEF27, CD1B, CSAG1, LIPF, CTXN1, PGLYRP4, GYPA, MALRD1, H1-5, GTSF1L, MMP8, DYDC1, NPIPA7, KRT28, GARIN5A, MC5R, S100A9, ULBP2, OR4K15, SSX5, KRTAP26-1, SYT5, MBL2, S100A8, PCSK9, MS4A8, CRYGA, CSMD2, PRR11, CXCL10, GABRG3, ZBBX, MAGEB16, TEX13B, CHRM2, SLC6A11, HSFY1, SPINT3, ELFN2, SLC34A1, ASCL4, LEFTY1, OR52E5, SLC2A14, OR2B3, DEFB116, SOX11, KLK12, PATE3, TAF11L14, MAGEA2, HS6ST2, RIMS2, TUBA3C, GGTLC2, ACTL8, ZP2, PFN3, TLX3, PLA2G3, KRTAP10-8, ACTL6B, SLC24A2, ADAD2, NT5DC4, CCDC83, OR4D1, WFDC12, CCDC185, C7orf57, CST8, DCAF12L1, RIMBP3B, GAL3ST2, CDC20B, CYP4Z1, HRH3, H1-6, NPW, SLC15A1, CCNB2, OR4C6, CEP55, SMCP, LRFN2, PSMD3, EDDM3A, NME1, UHRF1, TAS1R2, TRIM49B, PABPC1L2A, IGBP1C, KCNJ3, C19orf33, UBE2T, SLC22A31, SMC1B, CLEC2A, OR5K3, LRRIQ4, RUMY4, MAGEA1, ACMSD, GCM1, CD5L, ESX1, GALNTL6, NPHS2, TCHHL1, OR6P1, TBC1D3D, PDX1, ACSBG1, H2AC20, TMEM151A, EME1, CT47B1, KRTAP4-4, SPANXB1, GFY, SLURP1, OR8A1, HTN3, KRT72, H4C1, NKX6-3, LOC102723451, FGF21, PRR20G, CGB8, DNAH11, RXFP4, AMTN, HCN2, TEX13A, PRAMEF14, COL6A5, LHX3, RAET1L, PNMT, KRT81, FAM25A, C8B, VCX, UGT1A1, MS4A5, UGT2B4, GPR6, CA9, OR4D6, H2AC18, PAX1, MAGEB1, PRAMEF12, RASGRF1, PNMA5, KRTAP4-9, STARD3, FUT3, PNLIPRP2, OR52I1, SPINK4, RALYL, CRYBA4, PDHA2, FSCB, EFCAB5, ORM1, MT4, STRA8, TBR1, PRR35, TMEM179, CHD5, MSLN, TRPC4, GH1, GPR148, CDRT15L2, CEACAM16, OR52E4, ERVV-2, ANKRD33, MPC1L, KCNA5, NKX3-2, SLC1A6, NUF2, OR2G6, H3C4, SLC22A24, NEUROG3, PLA2G2D, SERPINB4, CEMIP, FOXJ1, IAPP, KCNJ18, PRR20E, CCDC60, CDH2, OTP, OPRM1, OR2AT4, H4C13, CTAG1B, CKAP2L, IFNL2, SOX2, ZNF729, H3C10, TAF7L, MEIKIN, AKR1C8, SEBOX, WT1, SPATS1, CABP2, KRTAP17-1, UGT1A9, KRTAP4-11, CRNN, ADGRF4, LOC102724971, MS4A10, FCAMR, IBSP, OR2AP1, HSD17B6, HAPLN1, CSH2, LIX1, NDST4, NXF2, FOXD3, ANKS4B, NEURL1, BPIFB1, FSTL5, HAGHL, KCNJ4, NPIPB13, CLNK, FAM111B, LCE2D, KCNK18, TYRP1, ABCC2, CT45A10, PRR23C, OR4A47, GPX5, CT83, CLGN, TBC1D3, ZNF705D, IGFL1, OR8J1, LCN1, UBTFL1, TRIM51, RAD21L1, H3Y1, KRTAP6-1, TCL1A, UGT1A7, SLC34A3, SLC22A13, RHBG, H2BC26, TMEM156, GNAT2, H2AC14, APOBEC4, ENPP7, OR12D3, HES2, DLX1, WNT3A, FOXD4L6, MAGEA4, PRAMEF5, CRISP1, HOXC11, MTNR1B, CST1, CST5, ASIC5, PGAP3, CYP2B6, TIGIT, CALY, H2BC8, ARL14, GABRR3, DMBT1, PGBD5, KRTAP19-1, SCGN, HTR3A, GJA8, SRMS, SELENOV, GOLGA6L1, NUDT10, TBC1D26, PLA2G4E, TBC1D28, MAGEA10, KLK9, NCCRP1, BRSK2, TOP2A, EFNA2, H3C14, ISG15, OR5AN1, CTAG2, MAGEB6, KRTAP13-1, MAGEB10, BPIFA2, MAGEA9, H3C13, TH, CLEC18A, SPO11, MBD3L2, CPB1, DNAH5, GOLGA6L6, SUPT20HL2, OR8U1, MT3, KRTAP4-16, RIMKLA, RDH16, H3C12, KLRG2, DMBX1, ASZ1, KRTAP20-2, SPATA31A7, ZAR1, PHOX2B, ANXA13, CST6, CCL15, C1orf105, ROBO2, LRRC72, KIF1A, FN1, KIFC1, OR10T2, CARD18, C4orf51, ABCC4, OTOG, BECN2, BUB1, LCE5A, TGIF2LY, GAGE2E, CIMIP1, KRT6A, KRT36, LYZL1, TEKT1, SPANXC, IL12B, PLA2G2F, SNPH, BSX, SMIM31, PSORS1C2, OR4N2, GSG1L, DUX4, ERVFRD-1, H4C6, PAX2, RTBDN, MED1, RETN, GPRIN1, ARSF, PSG3, CILP2, COX7B2, IGFBPL1, PRSS41, GAGE12H, OR9Q2, MUC21, VSX2, EPPIN-WFDC6, H2AB3, LRTM2, GJB7, CFAP141, GLDC, SLC3A1, ARL5C, OTX2, NPHS1, DHDH, ALG8, ZNF804A, CDHR5, OC90, MAGEB18, LCE3D, GALR3, RPTN, C22orf42, IFNA6, ANKRD60, LHX9, OR6S1, MELK, CLEC4D, CRYBA2, CCDC70, SLC12A3, ELSPBP1, FCRL4, KCNG3, GAGE13, TAGLN3, PLAC1, OR6C4, TMEM215, NPIPA2, PADI3, ZNF479, KIR3DL3, GARIN5B, ACSM2A, PLG, LCE6A, KMO, IL21, LGI1, CLPSL1, CA10, GARIN3, PPP1R14C, OR7D4, POTEC, PCDH15, ORM2, MBD3L1, GABRQ, TBC1D3H, NAT2, REG3A, CARMIL3, VSTM2A, LKAAEAR1, RDM1, GPR19, LYPD8, NMU, KRTAP21-1, OR6C75, MUC19, TAS2R39, ANXA10, BIRC5, GABRA5, PRAMEF15, ALKAL1, BPIFB6, KRT86, LMNTD1, GAGE12J, SPANXN2, KRT4, ATXN3L, OR7C2, FGF5, NXPH2, SYT4, TUNAR, TBX10, FAM133A, TMEM239, RNASE9, IGFALS, TTBK1, PRAME, ISL2, SPRR4, DKK1, PCDHA1, MUC4, SLITRK1, SOHLH1, IFNB1, HTR1E, OR4A5, S100P, ATP12A, OR2G3, HOATZ, CLDN1, KRTAP12-1, ERN2, NPFFR2, MUC1, OR10K2, CIBAR2, FYB2, CATIP, FAM24A, CXCL17, CORIN, KRTAP22-2, ZIC5, ADAMTS20, MCIDAS, OR4D2, CFAP73, C12orf56, OTOR, GPR26, OR8D2, PRKCG, SPC24, LIMD2, CNIH2, MAGEA9B, TAS2R38, FABP6, CPN1, KRT3, LYZL6, XAGE1A, S100A7, RIIAD1, GZMM, CACNG5, GBX2, HMX2, KPNA2, PROKR1, LAGE3, OR10J1, HES6, C3orf22, MISP, BARX1, PNCK, ZP4, OR1I1, KIAA0319, DYDC2, ASCL1, KRTAP19-8, KLHDC7B, PIWIL3, OR10G8, LHX8, PRB3, WDR38, FGB, LEUTX, GAGE2A, OR5AC2, MYRFL, OR2T3, ACTL7A, CCNO, AQP12A, CGA, OR51D1, EPGN, KRTAP5-2, KIF26B, SEMG2, DPPA3, OR5B17, OASL, HOXB1, OR10G2, SCGB1D4, DLK1, OLIG3, HTR2C, MCM10, OR2J2, PAX4, OR1N2, TNFRSF9, MTFR2, GAST, CCDC198, CT45A5, CALCB, SLC6A19, CEACAM6, ZPLD1, FATE1, REN, GTSF1, HOXB9, NR1H4, GUCA2B, ADAM30, WFIKKN2, IFNA16, OR52E8, TFF1, SLC44A4, PSG11, TPTE, CELA3A, TENT5D, CELF3, NKX2-3, PCDH10, OR56A1, CLDN25, NPPB, TRIM49C, LYZL2, NFILZ, GNAT3, CHRNA4, CHST1, ONECUT1, SLCO1B3, BRINP3, KRT25, LRP8, AMER2, HNF1B, DMP1, PPP1R1B, DIO2, PCDH11Y, FGA, SLC12A1, GREP1, DRD5, CCL17, KCNT1, PRAMEF20, LCE4A, FAM177B, CRACD, KRTAP20-4, SLC35B1, ITPKA, KPRP, DEUP1, S100A7A, DCANP1, ATP2B3, IRS4, ADAM2, UNCX, ZNF560, PANX3, GNMT, RHAG, PLEKHG7, HOXB13, CFHR2, SCGB2A2, UGT1A10, CLDN34, NCBP2L, EFNA3, IGLL1, MMP25, DMRTC2, CFAP276, KRTAP2-4, CAMP, TRPM8, OTOP3, TSPAN8, CLEC20A, RAPGEFL1, CLPS, H2BC6, GJD3, CSH1, PSAPL1, OR51T1, ENTPD8, OR8G1, SCRT2, KCNK16, ACHE, ODAD3, CBLN2, SEZ6, LAIR2, IGSF23, H4C11, FOXD4L3, OPRD1, TRIM15, OR2J1, TEX19, HAND1, PAGE2B, SSX2, NTMT2, RNASE10, FGD3, TCHH, SCUBE3, APOC4, CWH43, KRTAP10-9, LCN9, SACK1D, HMX3, PGLYRP3, H3C1, KRTAP3-1, LRRC10, CLEC18C, ADAM18, PNMA6E, SEPTIN14, PNOC, NKX1-2, HSD3B2, H3Y2, HOXB6, MAGEB2, SLCO6A1, ISX, CDY2A, PYDC2, MAGEA11, SPINK8, MROH6, P3R3URF-PIK3R3, IFNA10, COL11A1, MUC5AC, H2BC3, H4C7, SGO1, KRTAP5-4, COL11A2, KRT26, OR52N5, PGK2, WNT7A, FAIM2, CDH7, LIPG, OR5H2, VCX3B, RAET1E, TMEM271, TMEM174, IFNA14, SMIM32, CCN4, KLF17, CST2, DAND5, PRAMEF9, BMP8A, CRCT1, SPACA4, CLDN6, KNDC1, ZNF280A, MAPK8IP2, NR0B2, H3C11, CREG2, IQGAP3, SIM2, TRIML2, WFDC5, TRIM49, CCL20, KRTAP4-7, SPMAP1, AKR1B15, ELAVL2, NEU2, LRRC71, KRTAP3-2, LASP1NB, TBX20, PRAMEF17, H4C8, PCSK2, KCNJ6, IFNL1, KRTAP10-10, AIM2, PRAC2, KRTAP4-1, NPBWR2, TSGA10IP, LUZP4, OR2M5, CST4, NTNG1, GATA4, POTEB3, H2BC9, NKX2-5, PRR23D1, PRM2, TNIP3, SSX4, MLN, SERPINB3, PAGE5, NR0B1, CROCC2, CCK, CALHM1, CTRB2, TMEM132E, KRTAP19-6, MT1H, H2BC17, HSPA6, GDPD2, LECT2, CPNE7, IL38, ANKRD66, DDC, PRDM9, INS, CPXCR1, OLIG2, VTN, MYCN, BPIFB4, TAS2R40, OR5I1, CCL11, SLC5A12, CFAP107, ERBB2, OR56A4, MAGEA12, CLEC6A, LCT, UBE2C, ARPP21, ALPG, TFDP3, DEFB128, H2BC10, TBC1D3K, IFI6, ZNF722, LIN28A, ABCA12, NKX1-1, SSTR5, MESP2, ETDB, IRGC, EEF1A2, TEKTL1, LPO, ANKRD18B, DEPDC1B, PABPC1L2B, DEFB4A, NPVF, LCE1F, GUCA1A, TRPA1, KPNA7, CHAT, INA, FAM9C, OR11H4, RUMY3, SLC13A3, ANKFN1, SPAG6, NCAPG, LCE2A, INS-IGF2, PLPPR5, MKRN3, C19orf81, OR14J1, RLN3, KNG1, SPATA16, HTR5A, SPRR1A, PADI1, ZNF679, SLC5A5, PRKAA2, CDH10, CELA1, RPH3A, H2BW2, GRB7, SRD5A2, KRTAP7-1, GJB1, CLDN10, CTNNA2, PSG5, EPYC, RNASE2, CDCA5, PRDM13, CHRNA9, KIF11, TMPRSS11B, GGTLC1, DNAH8, IRF9, UGT1A8, SMIM45, RPS10-NUDT3, ELAVL4, OR10A4, PAGE3, NLRP7, H3C8, COL13A1, MAGEC1, OR6Q1, OR14L1, MIXL1, FUT7, H2BC18, ADAMTS14, CAPSL, SLCO1B1, LYZL4, SNTN, FOXG1, SLC32A1, TNR, KRTAP12-3, LRRC45, SDR16C5, TRIML1, PITX1, NAA11, ZNF735, DEFB129, OR10P1, IFNL4, PRAMEF6, RTP3, TSPY2, DLGAP5, SYCP1, CT45A1, LRRC31, MMP13, AQP2, OR5BS1, CXCL11, HABP2, EPN3, TAAR6, HELT, DNASE1L2, TOPAZ1, VN1R4, MUC2, KRT85, FGG, KRTAP12-4, DPYSL5, ZAN, IFNA17, PTK6, FOXA3, TTK, ULBP1, NMS, DRC7, HTR1D, GRM5, OR2B2, EZHIP, DCD, CIB3, KREMEN2, FADS6, UGT3A2, NDP, CHRNA6, HDGFL1, SYCN, KCNQ2, C2CD4A, SPAM1, UBE2U, C10orf53, MC2R, FOXN4, EBLN1, ONECUT2, CGB2, H4C4, CEACAM7, OR5F1, POTEI, OR6C74, TXNDC8, POTEA, BRDT, NKX2-2, CRYGB, TRIM51G, UGT1A4, TMEM92, OR5M9, CFAP47, SLC6A5, OR4M2B, KCNG2, SYT13, LCN2, SVOP, KRTAP19-5, IL17REL, UGT2A2, OR5M1, TRPC7, CBY2, SLC5A11, CAGE1, UGT1A3, RPS4Y2, UNC93A, PRR23B, NXPH4, CDC20, COL10A1, TFF3, ZCCHC13, REG4, PNLDC1, C7orf33, TMPRSS4, CP, CT55, HOXC12, KCNV1, H2AC7, ZNF695, CFC1B, KRTAP10-5, TBPL2, MAGEC2, TRPM5, NEIL3, UTS2, FMR1NB, ERLN, EPHA8, TEDC2, IFNL3, HCRTR2, SEMG1, CCDC187, INAVA, UNC13A, SLC30A8, OR2AG1, GPC2, TMEM171, MUC6, ZG16, SPATA31A1, C4orf50, CXCL6, PRAMEF8, TERB2, GSTA2, IFNA7, VCY1B, TCF24, C4orf17, MYBL2, IFNA4, LOC107983987, H1-3, TUBB4A, KRTAP4-5, TMPRSS11E, KIF14, LIMS3, MFSD2A, OR10G7, OR52M1, NCAPH, H2AC8, LRRC46, ADAM7, NEUROD4, OR52L1, OR9G1, RBP2, GLB1L3, FOXE3, VPREB1, CTAG1A, ZFR2, AQP3, WFDC11, KHDC1L, GLYATL3, ELAVL3, CHCT1, LGALS9B, PASD1, BMP15, SSX4B, POTED, SYNGR3, GABRA3, OR11H2, ZBED2, UPK1A, PDCD1, CBX2, KRTAP6-2, CTSE, SLC25A47, DLX3, CDK5R2, SERPINA2, RAD51, ETV7, ORC1, OR6M1, CCDC172, OTOL1, PNLIPRP3, SLC17A4, ABCC12, SPANXN5, C20orf144, GJB2, GABRG2, MAGEB6B, AMER3, REC8, GSTA3, KRT83, ADAMDEC1, TNFSF4, DRC1, PHF21B, COL20A1, EPPIN, KRTAP4-8, MBD3L3, KIF18B, H2AC16, SPACA7, MNX1, IGSF21, KRT12, PDCL2, UNC5A, MS4A15, GOLGA6L22, FGL1, CDT1, MRGPRD, RPRML, SLC5A8, ARMC3, LHX2, CCDC87, IGF2BP1, PCDHA11, STAG3, SBK2, IL21R, SLC17A1, KRT24, LYPD1, CAMK2N2, SERINC4, INSL4, TMEM229A, CFC1, ADGB, TBC1D3C, NPS, ITLN2, DEPDC1, SUN5, PADI6, PCDH20, PRR23A, LRRC3C, PRAMEF10, DEFB115, SPMIP9, H2AC17, OCSTAMP, ASRGL1, C8orf74, LGSN, OR5V1, DEFB126, KRT2, OR2A2, RBM46, OR11L1, BSND, FMO3, ACE2, HNRNPCL3, SPP2, MBD3L5, MDGA2, AQP5, OR4C3, ADGRG7, DEFB112, TACR3, ACP7, VSTM2B, C1orf141, MMP12, CXCL9, OR9I1, HMX1, AICDA, XKR7, KRT78, UGT2B17, FBN2, ASB17, DEFB127, OR6V1, ROPN1L, CACNA1I, CASP14, OR14I1, H2BC13, OR13A1, TGFBR3L, BFSP2, PPP2R2C, C11orf97, CCNE2, SYNGR4, OR6X1, VCX2, KRTAP21-2, KIR3DL2, LRRC52, MSGN1, OR4D11, CLEC3A, KRTAP2-2, KRTAP9-4, PROZ, KLK4, OR13C8, KPLCE, AOC1, SPATA31A6, CDSN, TCL1B, PRR15L, HNRNPCL4, KRTAP24-1, SKA3, CNGA2, NEK2, HAO1, IL4I1, GAGE1, OTOP1, KRTAP20-1, OR4K14, LYPD4, F8A2, OR5AP2, FGFR4, H2BC12L, H3C7, OR5T2, KRTAP5-11, UMOD, MAGEA6, SAMD7, OR6K2, PRAC1, KRTAP8-1, ITPRID1, SP8, UGT2A1, TMIGD1, GSDMA, CEACAM20, H2AL3, SLC24A5, LHFPL4, B3GNT6, FAM178B, OR5M11, NAT16, XAGE5, TFR2, PRPS1L1, GLYATL2, EDN2, CDC7, OBP2B, TMEM190, SLC9A4, OR10G9, NR2E1, TEX55, ATP8A2, FIMP1, CYP2W1, ZPBP2, LIG3, PLAAT2, NKX2-4, H2BC7, KRTAP13-2, INSM1, PPP4R3C, PCDHA7, CYLC1, EMX1, POU3F2, EPOP, UGT2B15, RFPL2, CFAP20DC, LTA, SSX2B, MCF2, SLC17A3, SPATC1, PRRT3, SHH, GJE1, OR4X2, SPINK6, TMEM270, TGM7, UGT1A5, P2RY6, TAS1R3, TMEM132A, APOBEC1, OR8G5, OR8G3, JAKMIP1, PRLH, BSPH1, SPANXN1, NKX2-6, ZFP57, BPIFB2, FOXL3, KRT20, OR2H2, SALL4, FAM163B, POU4F1, CD177, H2BC1

Column: mmc2.xlsx-Table_S4-Basal
Genes (1180): UPK3A, PTGDR2, NHLRC4, CTXND1, CFAP161, CYP3A4, GSTM5, XKR9, NOTO, SCGB2A2, GYS2, DDX3Y, GSTT2, SERTM2, IRX6, STMND1, SOWAHA, TMPRSS11E, NPIPB2, MYO18B, BMX, TAL2, TMEM272, FAM228A, PSG4, FITM1, TMSB4Y, MKX, CYP4F22, MUC15, BRINP3, ASTN1, KRT32, RAB6C, ESRRG, HCN1, TCF23, IGFBP1, PALM2AKAP2, CYP4Z1, SCN1A, CCL16, STXBP6, MS4A1, MYL1, MYH7, KLHDC7A, IDI2, MRGPRX3, SPATA22, UBQLNL, ANKRD2, ASCL1, ETNPPL, PLA2G4F, DCT, GLRA3, ACOT6, UGT3A2, NRXN1, DCAF12L2, ZDHHC11B, ANO3, PIP, COL6A6, ACER1, FGF19, TPSAB1, TSSK4, B3GALT1, XKR5, BOLA2B, CAMK2A, S100A7A, RNF223, ANKDD1B, RSPO1, RAMACL, OMD, TMEM35A, ADRB3, PTGFR, COL4A6, LMX1A, CNTF, SPDEF, RALYL, CRYM, TNMD, MGAT4C, NXNL1, PIK3C2G, CARTPT, SYT15, CTXN3, SPRR2A, TAT, DCX, ADAMTS16, CALML5, CSDC2, TNNT1, C8orf88, CNGB3, CASQ2, ADGB, DEFB132, FGG, KLRC4-KLRK1, EDN2, CHRNA2, GDF10, SPINK6, CSN3, DNASE1L3, FAM240C, KRT12, EPHA6, SEMA3E, KCNE5, CTNNA3, SPSB4, OXT, CHRND, PROK1, ANKFN1, GZMK, VGLL2, EYA1, SOHLH2, CYP21A2, SLC22A3, AGBL2, TBC1D26, PLGLB1, CCDC178, PRR18, SLC51B, HSD17B13, C11orf52, DDX25, EFCC1, TMPRSS5, FRMD1, SPINK13, HCAR3, DHRS7C, TCF21, ADRA1A, ROBO2, ADGRL3, SMTNL2, EMC6, MTFP1, TSPAN19, FAM162B, CACNG1, INKA1, CCL23, SMYD1, ANGPT4, BRINP2, SPRR2B, C4orf54, SERPIND1, PLCZ1, UPK3BL1, C7, PLPPR3, AGR2, SLC26A3, GPM6A, KLK7, POF1B, ZNF727, HTR7, PAX7, SORCS1, GNAO1, TAC4, MYL2, SH2D1B, KRT14, OPRPN, KCNA7, SIGLEC15, ATRNL1, RNASE7, CSRP3, TUNAR, TFPI2, ADRA1B, CMTM5, FNDC11, KLRF1, BPIFB2, UNC45B, CST9, CHCT1, HIF3A, MYPN, APOB, TCEAL5, KLK5, MCIDAS, HTR1F, SP5, CRISP3, EMILIN3, AZU1, FAM47E-STBD1, PLPPR1, CLEC2L, RETN, VIPR2, CCDC154, AGR3, VIP, CFHR3, ALDH3B2, TRH, ANGPTL8, ART5, PAEP, LSMEM2, MUC6, TRARG1, ERICH2, PCP4, INSL3, PLAC8L1, AK5, SYT6, KLK13, PVALB, RHOXF1, SLC7A3, MMRN1, SEPTIN12, LMOD2, PPP1R27, BPIFB4, CLEC9A, SLAMF6, DIRAS2, TPSB2, FSTL4, MAB21L4, PCDHB5, SERTM1, SACK1E, WFIKKN2, SCGN, HTR2A, SPRR2D, DGCR6, CLDN10, MYH2, MYL11, ACSM6, ERBB4, ZNF556, NDP, EN2, SERPINA4, CCDC169, CALML3, CD8B2, TMEFF2, TCEAL6, CHAD, CYP4F8, PCDHGA3, LBX1, ATP13A5, IGLL1, ZMAT4, MLC1, CCDC68, LGALS12, SLC25A48, KRTAP13-4, S100A12, FGF10, PNMA2, MS4A2, DSG3, NMRK2, SLCO1A2, SCGB1D2, RTL9, NPPC, ASB10, OVCH1, CIMAP1D, IL20, NRGN, UGT2B11, CNTN3, SPRR2F, SCN3A, UGT2B15, ARPP21, ABCC12, PTH2R, SYT3, SSTR1, KLK3, SERPINA11, C10orf90, GABRG1, OVCH2, ZNF559-ZNF177, ANGPTL7, CALCA, LRRC38, SYT13, GDA, SLC6A15, SOST, CYP8B1, CAPZA3, HTD2, CPO, TMEM179, AQP7, PPP1R14D, DAPL1, GPD1, RIMBP2, FHL5, CLEC10A, PROKR1, ZSCAN23, DLX1, ALDH1A2, H3-7, CAPN8, HOXA7, SERPINB13, ITPRID1, FGF8, SLC5A8, KLK11, KLK8, PLD5, SPINK1, ARL17A, MS4A6E, SNURF, C2orf72, GRIN2B, PAQR9, NLRP5, RPRM, CYP24A1, SOAT2, ADH4, CKMT1B, ZNF98, NRAP, MYL3, FAM3D, SLITRK6, ATP1B4, NPAS4, CDKL2, F7, ASB11, GCSAML, GLB1L3, CRISP2, ART3, CPA5, B4GALNT2, SPX, ACVR1C, BMP5, PRRT4, HP, C4BPB, THSD7B, LCN6, CSF3, CCDC85A, XIRP2, NCBP2L, SLC9A2, FSD2, ABRA, VSTM2A, SAA4, NTS, CD40LG, TPSD1, GJB1, G6PC2, ZNF488, MYBPC2, NKX2-8, XCL2, HJV, AMPD1, FIBCD1, SRL, TMEM252, ADARB2, SFTPA1, LY6D, POU3F3, GALNT8, GPR142, SPRR1A, RAB19, S100A5, ACSM5, CDH19, CCL4L2, CACNG4, SYT9, ERICH4, CKM, ACKR1, RPL3L, TMEM238L, ISM2, UPK1B, ADH1A, NAT2, RCVRN, SPATA4, CLEC4G, SMIM31, C20orf203, RXRG, RBP2, KCNJ16, HAS1, SNTG2, DUSP29, UGT2B7, MMP21, ALB, IYD, KCNA1, APELA, LEFTY2, PLA2G2D, CBLN4, SLC27A6, S100Z, SLC16A12, DEFB131B, ATP6V0D2, SERF1B, GLP2R, AADAC, SPMAP2, AGXT, DYNLRB2, SLC19A3, NLGN1, ZNF208, CLDN19, ACSM2A, CPB1, SFTPB, HS6ST3, HPR, FYB2, KLHL34, KY, KBTBD12, SLC1A7, SLC44A5, TRIM34, TMPRSS4, ADH7, PWWP3B, ELANE, LYLDT1, CSRNP3, PAK5, CYP26A1, F2RL1, LHX9, ZNF730, OSTN, ADGRF1, PAX2, ALX1, CCL21, GPR12, FCGR3B, WNT9B, ANKRD31, TOX3, C14orf180, ADCYAP1, KLHL10, MYMX, SMN2, CD1E, IL6, SLC15A5, HOXC11, PCYT1B, ACTN3, RBP4, GREM2, KRT13, ADH1C, TNNC1, LALBA, LMO1, PENK, FBP2, SERPINB7, TMEM61, GARIN2, MRGPRX2, DRD2, UTS2B, CNTFR, TNFRSF17, CYP3A43, GABRB3, NLRP2B, ANKRD30A, PEBP4, MMP23B, SERF1A, EDN3, METTL21C, LGALS7, CYP4F12, TFF2, PACRG, LGI1, UPK3B, AADACL2, CAPN13, ARHGDIG, MLIP, CHRDL2, C1QTNF2, ZNF366, HSPB2, CSN1S1, HMGCS2, CLRN3, GRIA4, PITX3, ENPP3, MYOD1, PIGR, FAM177B, RIMS4, ACSBG2, UGT2B17, EPGN, PGLYRP2, FGF9, RANBP3L, MNX1, SCG3, IL24, MYOC, MAJIN, CYP4F11, ITIH6, SCTR, MS4A8, SFTPA2, ADGRG3, FCAR, MSX2, FABP7, SHISA3, TECRL, SOSTDC1, AGMO, PSG3, SAA2-SAA4, FFAR3, FOXI1, PLIN1, TERB2, COL17A1, APOF, RGS13, MUSTN1, SPHKAP, PI16, DIO3, TSLP, C4BPA, ADAMTS18, KRT4, FCAMR, GFAP, DPP6, GLT1D1, URAD, CCL19, KCNMB2, COX6B2, GALR1, WIF1, IRX4, SPRR1B, LHCGR, MGARP, CLEC1B, SIK1, NHLH2, TMEM225B, CAPN11, ENDOU, PLP1, MPPED2, ASB15, CXCL5, SLC35F3, PYY, EYA4, CYP4A11, MYF6, OOEP, DKK4, DEXI, SPMIP5, CASQ1, DEFB124, CAPN6, CD300LG, ALKAL2, VEGFD, BCHE, PPP4R4, HPSE2, STYXL2, SPATA32, PLAAT2, C6orf15, RORB, TP53AIP1, GADL1, ZSCAN1, MIA, TMEM31, POU2AF2, IGSF1, CDH12, SMCO3, C1QL2, SHISA9, NTRK3, ADIPOQ, FABP4, TAC1, SLC13A2, CLCA2, SPOCK3, AKAIN1, KCNH3, ASAH2, RPH3A, ART4, IGFL1, AMBP, IL1RAPL2, WFDC6, ANXA8, CLDN2, GABRA4, DNASE2B, TFF3, SYNPO2L, PLSCR2, TTC36, NTF4, DUSP15, POU6F2, HOXB8, C6orf52, PTPN5, SCEL, NOS1, ALX4, CADM3, CHRFAM7A, LOC102723475, BLACAT1, LRRC70, RAB17, AKR1B10, HBA2, PKD2L2, SULT1C3, KLK6, OR2L13, IFNE, ZNF257, EPB42, ABHD12B, PPDPFL, NEUROG2, ATCAY, SAXO5, GPR88, SERPINA6, HS3ST4, ASB5, FCN2, FAM180B, SMIM43, KCNA4, SUCNR1, FGF17, KLHL30, AKR1B15, NOG, LOC102723407, GPR39, CBLN1, UBE2L5, SPMIP8, TRIM55, CEACAM6, SCGB3A1, TPSG1, C1QL3, GHRH, FGFBP2, RERGL, RPS4Y1, MYT1, OGN, NAP1L2, SLC7A4, GZMM, PMP2, HOXA2, TMSB15A, TNNI2, PROK2, PNMA8C, CXCL17, ARHGEF35, SLC14A2, PRRG3, RIPPLY2, TMEM132C, CCNO, TMEM63C, ZNF676, SPRR2E, CPA3, PTRH1, MS4A15, LGALS7B, KLHL33, SST, TSPAN8, PAX3, TRDN, DMRT2, KCTD4, MSMB, MRLN, SYN3, TBX4, CEACAM5, MYOZ2, GRP, ALAS2, ANGPTL5, GSTT2B, ARHGAP40, CYP1A1, FOXA1, MLANA, KCNE1, CHADL, KCNU1, ZNF728, RTP5, PF4, MAGEB17, SULT1E1, BPIFB1, ACTA1, ADH1B, DRD1, PLA2G2C, CCL13, EREG, FGB, FDCSP, TNNT3, GRM7, CFAP144, CRTAC1, INSYN1, OTC, PCP2, PHYHIP, YIPF7, CA4, CHRNA1, LRRC3B, DRICH1, TAFA1, NNAT, HBG2, TRIM63, CC2D2B, CTSG, SCAND3, SPAG6, CPLX2, PPP1R1A, SMIM35, SGK2, ST6GALNAC1, GRIK3, KCNC2, FGF20, MYOG, HSPB3, RNF186, TACR1, BTN1A1, APOBEC2, HMGA2, CHST8, MYRIP, ARK2C, SFRP5, MSTN, PRKCG, CSN2, ANO4, PGBDF, CNTNAP2, PCDHGB7, TMEM253, INSYN2B, FAM133A, VIT, FOSL1, FGFBP1, ENHO, TTC6, STPG2, C2CD4A, ZNF214, OLAH, SMR3B, MYH1, DNAH9, SERPINB5, CALCR, SLC36A2, MYOCD, SEC14L6, H3C6, CXCL6, CMA1, HBZ, RIIAD1, NWD2, OXGR1, HOXA6, HBA1, HMGCLL1, C2CD4B, ARC, ABCB11, NDNF, PGPEP1L, MORN5, TMEM40, STMN2, GPX2, STRIT1, SMTNL1, CASP14, ARHGAP36, ABCC2, MUC21, IGFL4, THRSP, OR2A7, NKAPL, GLYAT, CPA2, SLC6A2, PNLIPRP3, PTCHD3, CAV3, FPR2, LACRT, ORM1, SLITRK5, HYAL4, HOXA11, FUT6, DBX2, LRRN3, LRRC26, DPP10, CD1C, TDRD5, UGT2B4, ODAM, BEST3, DLK1, ADRB1, SCARA5, MAP1LC3C, ICOSLG, DEFB1, SPATA46, SLN, TEKT1, ABCC8, CACNG6, TBC1D3L, NME5, GYPE, ASB12, FOXI2, LEP, CKLF-CMTM1, MEI4, S100A7, TRAPPC3L, KRABD1, PRSS21, SLC30A8, QRFPR, UGT2B28, MYL7, FCER1A, TFF1, BEX5, SCN7A, SIGLEC14, LOC102724971, PTPRT, CGB7, MS4A18, C11orf21, GALNTL6, LDLRAD1, DUSP26, PLIN4, EPPIN, FOXA3, NRG1, NPY2R, PPP1R3A, GABRB1, SCN2B, GLP1R, CLEC3A, SYTL5, IGDCC3, NUDT10, SDR16C5, DCD, CCDC107, CPA1, XDH, SLC38A11, RNF182, CACNG2, SCGB3A2, ELOVL3, SMCO1, HEPACAM2, HAO2, SLC39A2, WSCD2, CCL24, MAB21L1, TRPV6, KCTD8, C14orf39, CFTR, SULT4A1, SPATA2L, CHGA, TCL1A, LY6K, SPINK8, C8orf34, ABCB5, AGTR1, MYBPH, FRRS1L, SLC22A12, LRRC31, PRODH, C1QTNF9, MYADML2, CD164L2, RHEX, SMPX, CHGB, EDAR, KLK2, CYP2A6, LHX8, LBP, PADI4, ANTXRL, LRP2, KLRC2, TMEM213, FOXE1, P2RY12, CASP12, OBP2B, IL22RA2, FGA, KERA, S100G, C8orf48, PRIMA1, CEP295NL, PLCXD3, CYP11A1, CALN1, HABP2, LRRTM2, C2orf66, XAGE3, TFAP2B, MYBPC1, KRTDAP, CNTNAP3B, SMLR1, CIDEC, HES5, RNF183, ZNF630, MAPK4, UCN2, ALDOB, VSIG2, C11orf87, PTPRZ1, CA6, IL33R, FOXN1, PCDHGB5, ECEL1, SCGB2A1, SLC7A10, DLX2, KLHL40, DACT2, BMP3, PLA2G2A, ANKRD1, ETV3L, CIDEA, SCGB1A1, TRIM72, MOGAT1, GP2, CDH20, CIMIP2C, TMEM100, PNMT, MRAP, CHST9, FGF16, VWA5B1, GCOM1, FBLL1, HEPACAM, CRIPTO, KLK1, AQP4, HAP1, PGC, MOG, CITED1, CALML6, MYOT, ZBTB16, C9orf153, GABRA2, TRIM54, ITLN1, KRT222, SLC4A4, NUPR2, CARD18, PPBP, FABP9, KCNJ3, FETUB, ADAMTS19, GDNF, ASCL2, CACNA1S, FBXO40, SERPINB2, GSTA1, SELP, CNR1, PHF21B, OLFM4, IP6K3, CCL14, MASP1, KLK10, C6, GRPR, MT1A, COL25A1, ZNF625, GPR174, C10orf71, MGAM2, CCDC160, SLC38A3, SLCO1B3-SLCO1B7, HS6ST2, BEX1, EXOC1L, NPY5R, HSD3B1, EIF1AY, CRHBP, ALOX15, SRARP, ESRRB, CXCR1, NXPH1, KLHL38, COX6A2, RGPD1, SGCG, LVRN, ACMSD, UCP1, FLRT3, LRCOL1, PDZRN4, TP53TG3D, NT5C1A, GPR15, CIMIP6, ST8SIA2, CLDN8, MMP27, LY6G6C, CLCA4, RGR, ADRA2B, GFRA1, POU2AF3, TRIM58, RIC3, PCP4L1, MAG, ASPA, MPPED1, CYP2A7, MCCD1, GAS2L2, FCER2, SHISA6, PRND
